Paper: PMC8993488
Gene lists read by software from the paper's tables and supplementary files (Rummagene). Names were converted to human gene symbols, whatever the organism studied; row order is not kept.

Column: main.nxml--Item
Caption: distribution of correctly answered questions in the knowledge section among students are displayed in **Table 2**  Knowledge characteristics of COVID-19 among students (n = 1075)K1K2K3K4K5K6K7K8K9K10K11K12K13K14K15K16K17
Genes (11): KRT1, KRT10, KRT14, KRT15, KRT16, KRT17, KRT3, KRT4, KRT5, KRT7, KRT9
